Paper: PMC5655152
Source: Rummagene, which extracts columns of genes from supplementary tables. Genes are given as human symbols even where the study used another organism, and not in the table's order.

Column: ijn-12-7627.nxml--Gene
Caption: Hercules, CA, USA. The primers were commercially synthesized, and the sequences are listed in **Table 2**  Primer sequences of RT-PCR testDR4DR5TRAILBAXBCL2GAPDH
Genes (5): BAX, BCL2, GAPDH, TNFRSF10B, TNFSF10
